Paper: PMC9823066
Gene lists read by software from the paper's tables and supplementary files (Rummagene). Names were converted to human gene symbols, whatever the organism studied; row order is not kept.

Column: 10519_2022_10116_MOESM4_ESM.xlsx-ST2-Unnamed_9
Caption: Supplementary Material 4
Genes (31): ADCY5, ALDH1A2, ANGPTL4, APOE, BCAM, BCL3, CDKAL1, CELSR2, CETP, FAIM2, FES, FTO, GCK, GCKR, GIPR, GNG7, GPSM1, HECTD4, KCNK3, LDLR, LPL, MC4R, MLXIPL, NOS3, PCSK9, PLCE1, SPC25, TCF7L2, TFAP2B, ZNF831, ZPR1
